Paper: PMC12332167 (part 2 of 3)
Gene lists read by software from the paper's tables and supplementary files (Rummagene). Names were converted to human gene symbols, whatever the organism studied; row order is not kept.

Column: 262_2025_4102_MOESM1_ESM.xlsx-Supp_T1-Oliveira_Tumor_Spec_AAT
Genes (100): ATF3, SLC2A8, DUSP1, MTSS1, HSPA1A, DNAJA1, LMCD1, PLPP1, HOPX, HAVCR2, HIPK2, CD69, CHORDC1, PTMS, GEM, TAGAP, CAV1, RDH10, FOSB, PDCD1, MRPL18, ABHD6, CCL4L2, CDKN2A, FXYD2, BAG3, FAM3C, HSP90AA1, TOX, ZFP36L1, GLA, JUNB, SLC1A4, LSP1, ELAPOR1, CTLA4, PYCARD, VCAM1, ENTPD1, ZFAND2A, KLF6, ID2, NR4A1, NFKBIA, HSPA8, DEDD2, RGS1, HSPE1, GADD45B, CD70, GZMK, NR4A2, CSF1, IFNG, FOS, CD38, RSRP1, TOX2, TNFSF4, CCL4, RGS2, PON2, CCDC50, HSPA6, DNPH1, XCL1, HSPB1, CRTAM, JUN, PMAIP1, LAG3, MS4A6A, TSHZ2, GOLIM4, MYO1E, HSP90AB1, SERPINH1, HSPA1B, HSPD1, PPP1R15A, DNAJB1, CD27, ADGRG1, TNS3, NUDT1, AFAP1L2, SNAP47, HSPH1, ZBED2, MCM5, CACYBP, CCL3, XCL2, IGFLR1, MYL6B, HLA-DMA, INPP5F, SIT1, AKAP5, CMC1

Column: 262_2025_4102_MOESM1_ESM.xlsx-Supp_T1-Oliveira_Tumor_Spec_Pro_Exhaust
Genes (73): PON2, MS4A6A, PLPP1, SIT1, HIPK2, PTMS, HOPX, HLA-DMA, LAG3, CCDC50, MYO1E, RDH10, ZBED2, NMB, XCL1, NME2, CRTAM, AFAP1L2, CD70, GNG4, RPLP0, TSHZ2, FAM3C, LSP1, PYCARD, MTSS1, TYMS, CAV1, CDKN2A, ENTPD1, HLA-DPA1, TOX2, SLC2A8, ABHD6, CTLA4, TNFSF4, PDCD1, TCF7, TOX, VCAM1, ADGRG1, DNPH1, CCR7, GOLIM4, AKAP5, NUDT1, CXCL13, FXYD2, REL, XCL2, DUT, HLA-DRA, SLC1A4, HLA-DRB1, SNAP47, INPP5F, CD38, MCM5, CD74, LMCD1, GEM, IGFLR1, CSF1, ELAPOR1, HLA-DQA1, HAVCR2, LANCL2, CD27, GSTP1, SELENOH, MYL6B, TNS3, PKM

Column: 262_2025_4102_MOESM1_ESM.xlsx-Supp_T1-Oliveira_Tumor_Spec_Prolif_T
Genes (101): H1-4, DNPH1, NUSAP1, CENPW, CDCA5, CKS2, ELAPOR1, CAV1, ASPM, H2AZ1, CENPF, TOX2, KIFC1, MKI67, CD27, PKMYT1, UBE2C, CDC20, NUDT1, ABHD6, CENPU, HOPX, TOX, CENPM, MYO1E, TYMS, PTTG1, AFAP1L2, SLC2A8, CD70, INPP5F, HLA-DMA, CKS1B, DNAJC9, ASF1B, MAD2L1, HMGB1, KIF22, LAG3, ZWINT, H4C3, H2AZ2, CCDC50, STMN1, GOLIM4, TSHZ2, ANP32B, ENTPD1, TUBB, SLC1A4, FAM3C, TNFSF4, LSP1, CTLA4, TOP2A, MS4A6A, CKAP2L, TPX2, TUBA1B, BIRC5, RDH10, TNS3, SMC4, PLPP1, PCNA, FXYD2, PDCD1, PON2, H1-3, MCM5, CCNA2, HAVCR2, CDT1, CSF1, AKAP5, SIT1, VCAM1, ZBED2, MYL6B, CDKN2A, MTSS1, GEM, IGFLR1, HMGN2, CENPN, ADGRG1, H2AC20, HMGB2, DUT, HIPK2, TMEM106C, CDK1, CD38, PYCARD, PTMS, TK1, SNAP47, H1-5, ACTB, CDKN3, LMCD1

Column: 262_2025_4102_MOESM1_ESM.xlsx-Supp_T1-Oliveira_Tumor_Spec_EM
Genes (87): AFAP1L2, CAV1, HIPK2, MCM5, VCAM1, SLC2A8, SLC2A3, GLUL, KLF3, GPR183, RPS16, CCDC50, PYCARD, CD38, FXYD2, INPP5F, GEM, LAG3, ANXA2, S100A10, CTLA4, IL7R, VIM, MYL6B, CDKN1A, RPL3, TNFSF4, CSF1, CDKN2A, TCF7, TGFB1, KLRD1, CD44, PTMS, AKAP5, RPS12, HAVCR2, RPS29, LMNA, ABLIM1, LSP1, LMCD1, TPT1, RPL13, ANXA1, FAM3C, FOS, GZMM, SLC1A4, CD27, ELAPOR1, DNPH1, PABPC1, TOX, TNS3, ENTPD1, MS4A6A, ADGRG1, RDH10, SNAP47, HOPX, KLF2, FTH1, PRNP, HLA-DMA, GNLY, PON2, GOLIM4, RPS27, NUDT1, ABHD6, IGFLR1, KLRB1, MYO1E, ZBED2, MBP, TOX2, CD55, MTSS1, RPL32, SIT1, CCR7, MARCKSL1, TSHZ2, PLPP1, PDCD1, CD70

Column: 262_2025_4102_MOESM1_ESM.xlsx-Supp_T1-Yost_Naive
Genes (29): VIM, CCR6, SATB1, NR3C1, KLRB1, SLC16A3, CCR7, PRNP, TIMP1, ABCG1, BTG1, SESN3, AQP3, SNX9, GLIPR1, LMNA, FTH1, YIPF5, TNFRSF4, GPR183, SPOCK2, PLIN2, S100A11, THBS1, GK, PABPC1, FOXP1, ZFP36, IL7R

Column: 262_2025_4102_MOESM1_ESM.xlsx-Supp_T1-Yost_CD8_Memory
Genes (31): EOMES, MT1F, SEPTIN7, CHORDC1, HSPE1, MT1X, GIMAP4, AKNA, CMC1, TIGIT, IL16, CD8B, MLLT3, CLDND1, APMAP, MT1E, MT2A, GIMAP7, IL9R, FKBP4, CMTM7, SH2D1A, CD8A, AOAH, C1orf21, ENC1, GZMK, TRAT1, GGA2, DKK3, CST7

Column: 262_2025_4102_MOESM1_ESM.xlsx-Supp_T1-Yost_CD8_Eff_mem
Genes (68): SORL1, AUTS2, TFDP2, SH2D2A, NKG7, TGFB1, SPN, TYROBP, PRSS23, CD247, LDHA, GZMH, PRF1, IRF1, LAT2, C12orf75, OSTF1, PLAC8, GTF3C1, PLEK, KIR3DL1, GNPTAB, PRR5L, AKNA, AGPAT4, FTL, UBE2F, EFHD2, SH2D1B, S1PR4, CLIC3, CHST12, ABI3, KLRD1, UPP1, AOAH, S1PR1, FGFBP2, ARPC2, CD300A, GNLY, S1PR5, MGAT1, GK5, SAMD3, DSTN, KLRF1, RASSF5, LPCAT1, SYNE1, GZMB, ZEB2, PROK2, LITAF, RASA3, FCGR3A, TGFBR3, SLC43A2, SLA2, ABLIM1, NHERF1, APOBEC3G, HSH2D, SPON2, ABHD17A, SASH3, CTSW, C1orf21

Column: 262_2025_4102_MOESM1_ESM.xlsx-Supp_T1-Yost_CD8_Activated
Genes (96): NR4A1, RORA, EGR1, CD69, MCL1, LTB, GSTK1, ACTG1, CMC2, CDKN1A, BRD2, ITGB2, EZR, IER3, DNAJB1, BTG3, XCL2, ZFP36L2, SAT1, ZNF683, PNRC1, BHLHE40, CCL4, HNRNPDL, ACTB, RPS10, PPP1R15A, SLC38A2, MYADM, CYTIP, UBC, HSPA1A, NR4A2, IFITM3, CCL5, HLA-DQB1, STAT1, PIM1, KCNA3, IFRD1, FOS, SLC2A3, TUBB2A, NFKBIZ, CCL3, IER2, ACAP1, IFITM2, XCL1, ZC3HAV1, MYL12A, JUN, ZFP36L1, SKAP1, ZNF331, CKS2, IFNG, EVL, HSPA1B, PER1, REL, BTG2, TNFAIP3, NFKBIA, CLIC1, HSPA6, CCND3, ZC3H12A, CSRNP1, RGS1, TNFSF9, JUNB, TMSB10, STOM, TSC22D3, TUBB, CCL4L2, CD52, TUBB4B, RGS16, CCNH, FOSB, SCML4, DDIT4, KLF6, TNF, TUBA1A, RHOB, PPP1R18, KLF10, DUSP1, GADD45B, BCL2A1, GZMA, CD48, PMAIP1

Column: 262_2025_4102_MOESM1_ESM.xlsx-Supp_T1-Yost_CD8_Act_Exh
Genes (98): CD74, NKG7, RGS1, ANKRD10, RBPJ, ARL6IP5, APOBEC3C, PTTG1, NAMPT, CTSC, HLA-DQB1, ITGA4, SAMSN1, ENTPD1, CD27, MTHFD2, HLA-DMA, SKAP1, SEC14L1, BHLHE40, HAVCR2, PAG1, HLA-DQA1, CARD16, MYL12A, NDFIP2, TANK, CD38, DUSP4, HLA-DRB5, PIM3, GBP5, CCL4, CCL4L2, ITGAE, PRF1, HLA-DRB1, BTG3, HMGB2, CCL3, LSP1, TNFRSF9, CKS2, CDKN2A, ACP5, HNRNPDL, VAMP2, CTSD, PHLDA1, CXCL13, CHN1, LAG3, CHST12, CLIC1, ACTB, ITGB7, SIRPG, PKM, COTL1, EVL, IGFLR1, VCAM1, NFKBIZ, CD82, SNAP47, IFI6, RNF213, IFNG, NAB1, BLOC1S1, RHOB, TNIP3, GEM, PDCD1, SYNGR2, ITM2A, CRTAM, THEMIS, ICOS, CCL5, HNRNPLL, CTLA4, PTMS, ITGB2, TUBB, LY6E, GZMH, LYST, GZMA, CLEC2B, CBLB, GZMB, TNFSF4, TSC22D3, RAB27A, CD70, IFI16, TOX

Column: 262_2025_4102_MOESM1_ESM.xlsx-Supp_T1-Yost_CD8_Exh
Genes (100): ATP8B4, TNFRSF9, CTLA4, GATA3, GEM, GOLIM4, ID2, PRDX5, ZBED2, IGFLR1, CAPG, LAYN, HAVCR2, CD63, GPR65, RALA, CSF1, LAG3, KLRC1, SOX4, CHST12, SAMSN1, ACP5, CD7, SLC2A8, MT2A, IL2RB, CARS1, PTMS, RBPJ, GNLY, RAB27A, HMOX1, CTSD, HLA-DQA1, NELL2, SQLE, PPM1G, CD9, CD2, SNX9, LSP1, TNFRSF18, SYTL3, ITGAE, SEC14L1, AHI1, MTSS1, PRKAR1A, APLP2, SLA2, CTSW, ENTPD1, DUSP4, ATP10D, ZNF282, CREBZF, SLC1A4, KRT81, CD3D, S100A4, CD82, PDE3B, PHLDA1, SYTL2, CXCL13, GZMB, BATF, AKAP5, GTF3C1, HLA-DRB1, PGK1, MYO7A, MAST4, CAMK4, CARD16, TIGIT, PKM, PRF1, NAP1L4, GRAMD1A, GNG4, FKBP1A, PDE7B, CSGALNACT1, CXCR6, ETV1, KIR2DL4, RGS2, KRT86, ALOX5AP, VCAM1, PTPN22, EID1, HLA-DRB5, PKIA, SYNGR2, PLAAT4, GALNT2, ASB2

Column: 262_2025_4102_MOESM1_ESM.xlsx-Supp_T1-Jansen_Stem_like
Genes (53): FAM241A, KLF3, PRNP, MPZL3, ABCB1, PLCB1, IL18R1, RIMKLB, SLAMF1, MYBL1, SSBP2, RPS6KA2, CAMK4, TCF7, CYB561, SORL1, CD83, DPP4, LRRC2, TGFBR3, STAT4, SPART, PLAC8, SESN1, ANXA1, MYC, TMEM71, GLIPR1, SCML4, RORA, LY9, KLRB1, GCSAM, ADRB2, MPP7, TPRG1, ENPP5, TGFBI, IL7R, DENND5A, KCNA3, RAPGEF5, ITGA5, TNFSF14, CD226, IL18RAP, EGR1, JAML, GPR183, SPEF2, GALNT3, CCR6, RASGRF2

Column: 262_2025_4102_MOESM1_ESM.xlsx-Supp_T1-Jansen_Term_diff
Genes (70): ABHD17C, PBK, SKA3, SMIM43, LMCD1, FZD6, GAS7, PIP5K1B, RAB38, CD200, KIF4A, ETV1, PVR, SERP2, BMERB1, VSIG10, QPRT, AFAP1L2, GINS1, ENTPD1, PRRG4, KIF14, GNB4, FAM111B, TIAM1, TOX2, PTMS, CCDC141, BTNL9, PAX9, TNFRSF9, RUMY2, POLQ, PTPRF, NUDT10, VANGL1, P2RY1, TMCC2, HLA-DQA1, GRK3, HROB, CADM1, SESTD1, CTTN, SKA1, CXCL13, KIF7, DEPDC1B, BARX2, MND1, MOXD1, VCAM1, TP73, CAV1, PLK4, TICRR, HAVCR2, HMOX1, SMIM24, HAVCR1, CD200R1, LHFPL6, TSHZ2, DPF3, ARMC9, JAM2, SEMA4A, NR5A2, AKAP5, ATP9A

Column: 262_2025_4102_MOESM1_ESM.xlsx-Supp_T1-Caushi_CD8-TRM_1
Genes (50): RGCC, ITM2C, LAG3, FXYD2, SLC7A5, CTSW, GABARAPL1, PRF1, IFNG, LGALS1, NELL2, CD8B, LDLRAD4, HOPX, ADGRE5, SLA2, GPR65, XCL2, CAPG, AUTS2, CD7, YBX3, LGALS3, KLRC1, SYTL2, ANKRD28, ZNF683, SRRT, MATK, TSC22D3, CCL5, XCL1, CD69, AOAH, KLRD1, SPRY1, RUNX3, PTGER4, ITGAE, GZMH, GFPT2, PTGER2, GLUL, GNLY, CCL4, ABCB1, GZMB, ITGA1, CD8A, GALNT2

Column: 262_2025_4102_MOESM1_ESM.xlsx-Supp_T1-Caushi_CD8-Effector_1
Genes (66): CLEC2B, TSPYL2, SRSF7, FAM177A1, TNFRSF9, NR4A3, DTHD1, LYAR, RGPD2, PECAM1, VPS37B, GZMK, SLC7A5, HLA-DPB1, CD8A, APOBEC3G, ATP1B3, CD74, HNRNPLL, GZMA, LITAF, TRAT1, P2RY8, IFNGR1, CLDND1, YBX3, RGS1, AOAH, CCL4L2, ZEB2, LDHA, EPHA4, CST7, KLRG1, EOMES, METRNL, TC2N, CD27, ENC1, RUNX3, CEMIP2, MARCKSL1, DKK3, TNFSF9, CXCR3, ITM2C, DUSP4, PIK3R1, FABP5, SRRT, SH2D1A, CRTAM, NKG7, RGCC, SAMD3, HLA-DPA1, CD8B, CCL4, CCL5, YPEL5, LYST, KLF3, AUTS2, HLA-DRB1, RNF19A, ZNF331

Column: 262_2025_4102_MOESM1_ESM.xlsx-Supp_T1-Caushi_CD4-Th_1
Genes (40): ERN1, GATA3, PTGER2, SORL1, DDIT4, TTC39C, KCNA3, TLE4, GPR183, RGCC, TNFAIP8, CTSL, AQP3, MID1IP1, ANKRD28, DPP4, PLAC8, FXYD7, ARL4A, TXNIP, AHNAK, TSC22D3, KLRB1, PNP, GLIPR1, CCR7, S100A11, IL7R, SCML4, INPP4B, CD40LG, SESN1, CDC14A, IL2, SOCS1, CD69, PTGER4, RCSD1, SAMSN1, RASGRP2

Column: 262_2025_4102_MOESM1_ESM.xlsx-Supp_T1-Caushi_CD8-Effector_2
Genes (75): CCL3, TOX, BICDL1, PTTG1, HNRNPLL, DUSP4, LITAF, CLDND1, PIK3R1, EDARADD, CD27, SRRT, LAG3, PRF1, PYHIN1, ITM2C, IFNG, TNIP3, VCAM1, GZMK, LYST, GIMAP4, HLA-DQB1, HLA-DRA, CD200R1, CCL3L1, SAMD3, FABP5, TNFRSF9, SLAMF7, XCL1, ITM2A, CD8A, APOBEC3G, PLEK, HLA-DPB1, NKG7, TRAT1, SH2D1A, GZMA, HLA-DPA1, TNFSF9, CLEC2B, CRTAM, DTHD1, TAGAP, EOMES, SRSF7, RGS1, LYAR, CCL4L2, SLF1, ENC1, MCOLN2, AOAH, HLA-DQA1, CEMIP2, CD8B, CCL5, KLRG1, PDCD1, FASLG, PECAM1, RNF19A, TIGIT, HLA-DRB1, RUNX3, SLA, CCL4, XCL2, CD74, CTSC, CST7, GZMH, TTN

Column: 262_2025_4102_MOESM1_ESM.xlsx-Supp_T1-Caushi_CD4-Th_2
Genes (30): CLU, ANKRD28, CCR6, NR3C1, HOPX, GADD45G, PDCL3, PPARG, CD52, KLRB1, LGALS3, ALOX5AP, GPR25, FRMD4B, FKBP5, GLUL, STING1, CD40LG, CD4, SAMSN1, CXCR6, RUNX2, PLIN2, RBPJ, SH3TC1, ADAM19, CAPG, GLIPR1, GNA15, S100A4

Column: 262_2025_4102_MOESM1_ESM.xlsx-Supp_T1-Caushi_CD4-Treg
Genes (99): CD177, ZC3H12D, TRAF1, ZC2HC1A, IPCEF1, GCNT1, GBP5, GLRX, BATF, FOXP3, PABIR3, NABP1, WDR74, ANKRD12, SETD7, SLAMF1, S100A4, CTLA4, PMCH, TNIK, CCR8, FCMR, HOXB2, ICA1, GEM, IL6ST, RORA, YPEL2, CD7, TIGIT, DUSP10, CCR4, LAIR2, CD4, PRDM1, GNG8, BCL2L11, FBLN7, FOXP1, MAGEH1, SAMHD1, PKIA, ATP1B1, TTN, ADTRP, RTKN2, SOX4, ARID5B, CCNG2, CCDC141, LAYN, RBKS, CD27, TBC1D4, LEF1, SESN3, PFKFB3, LRRC32, TSPYL2, FAS, CCR6, LGMN, THADA, CD28, IKZF2, IL2RA, CARD16, TNFRSF18, PIM2, CTSC, HPGD, SELL, FRMD4B, CRADD, SAMSN1, GPCPD1, FAM184A, NCOR2, UGP2, IL1R2, ENTPD1, BEX3, LTB, F5, SNX9, TNFRSF4, CXCR6, CD70, STING1, ICAM2, IL1R1, IL6R, FAAH2, CORO1B, RGS1, TNFRSF9, ICOS, MAST4, TIAM1

Column: 262_2025_4102_MOESM1_ESM.xlsx-Supp_T1-Caushi_MAIT
Genes (62): SNX9, NR1D1, TTC39C, TNFAIP8, MAP3K4, PNP, RORC, IL7R, AQP3, TMIGD2, CA2, HPGD, CCNH, PRNP, GNA15, SESN1, THBS1, TNFSF13B, SLC4A10, IFNGR1, GPR183, GLIPR1, GPR65, IL18RAP, LGALS3, MCAM, NINJ1, S100A4, CCR6, SVIL, IL22, ARL4A, SYTL2, PDE4D, TLE1, YWHAH, PABPC1, IL17A, GYG1, SATB1, NFKB1, ZBTB16, LTK, AHNAK, PTPN13, FURIN, KDSR, KLRB1, DSE, LTB, DPP4, NCR3, IL4I1, IL23R, RORA, ERN1, MGAT4A, S100A6, MYBL1, ANKRD28, CXCR6, ABCB1

Column: 262_2025_4102_MOESM1_ESM.xlsx-Supp_T1-Caushi_CD4-Tfh_1
Genes (105): CD200, KIAA0319L, MAGEH1, CMSS1, TIAM1, CD28, FAM177A1, YPEL5, GEM, CCR4, TBC1D4, THADA, LHFPL6, IL6R, CXCL13, CORO1B, G0S2, ICA1, SESN3, GLIPR1, CHN1, ZNF831, CITED2, PTPN13, CD5, BATF, CREM, GPR183, TOX, BEX2, TNFSF8, TNFRSF4, IL6ST, PASK, ZDBF2, TRIM8, ANKRD12, KLRB1, TIGIT, GNG4, GPCPD1, PMCH, TP53INP1, DDIT4, RNF130, TNFAIP8, AP3M2, SESN1, RILPL2, PFKFB3, SERINC5, ZNF331, ARID5B, PTGER4, SCML1, CD40LG, LEF1, FAAH2, WDR74, MAML2, ALG13, CYSLTR1, ITM2A, ZBTB10, SC5D, FCMR, NMB, ITK, TSHZ2, RNF19A, CXCR5, ARMH1, NR3C1, FBLN7, PGM2L1, CCR7, CTLA4, ICOS, PDE7B, AHI1, PABPC1, HOOK2, ZCCHC12, SNX9, SRGN, PRMT9, SELL, INPP4B, CD4, SOCS1, ARID5A, SH3TC1, FKBP5, CRYBG1, TNIK, SLC2A3, SATB1, CH25H, PLIN2, PGAP1, MAL, CPM, MAF, IGFBP4, TCF7

Column: 262_2025_4102_MOESM1_ESM.xlsx-Supp_T1-Caushi_Stem-like_memory; 262_2025_4102_MOESM1_ESM.xlsx-Supp_T5-Caushi_Stem-like_memory
Genes (75): AP3M2, ARRDC2, CCR7, SCML1, CD5, RIC3, IL6R, FCMR, SC5D, FAM177A1, RASGRP2, TXK, ANKRD12, ARMH1, TESPA1, YPEL5, SLC2A3, RILPL2, SELL, ABLIM1, NELL2, ICAM2, CD28, ARID5A, LPAR6, LTB, LEF1, PASK, ITGB1, ADTRP, SAMHD1, PGAP1, TSHZ2, PLAC8, C1orf162, MAML2, BACH2, SESN3, TRABD2A, PCSK1N, RIPOR2, TAF4B, IL7R, FOXP1, TCF7, GPR183, ZNF331, CRYBG1, AQP3, FXYD7, TNFSF8, MAL, S1PR1, P2RY8, ZBTB10, CYSLTR1, WDR74, SERINC5, BEX3, EMP3, FAAH2, ITGA6, CXCR5, BEX2, INPP4B, GPCPD1, ALG13, KLF3, SATB1, CMSS1, PTGER4, SORL1, CCR4, GIMAP7, PABPC1

Column: 262_2025_4102_MOESM1_ESM.xlsx-Supp_T1-Caushi_CD8-TRM_2
Genes (79): PIK3R1, CD8A, CD160, XCL1, SPRY2, TYROBP, CST7, CTSW, LAG3, GZMH, GYG1, ABCB1, TGFB1, KIR2DL3, GPR65, KIR3DL1, KRT86, ITGAE, SLC7A5, GLUL, HAVCR2, ALOX5AP, LITAF, CCL5, CLDND1, AKAP5, XCL2, KLRC1, AOAH, VCAM1, METRNL, CAPG, IFITM2, CLEC2B, GNLY, KIR2DL1, RUNX3, RGCC, GZMB, KIR2DL4, NCR3, ANKRD28, PRF1, SLA2, KLRC3, GPR15, HPGD, NKG7, AUTS2, ZNF683, SYTL2, KIR3DL2, ADGRE5, LGALS1, TLE1, ATP1B1, IKZF2, LDLRAD4, SPRY1, MATK, VPS37B, PTGDR, GABARAPL1, CD7, KLRD1, TBX21, KLRC2, WHRN, HOPX, KRT81, CD8B, CRTAM, TNIP3, IFNG, ITGA1, LYAR, ZEB2, LGALS3, GALNT2

Column: 262_2025_4102_MOESM1_ESM.xlsx-Supp_T1-Caushi_CD4-Tfh_2
Genes (62): FKBP5, SH3TC1, BCL2L11, PKM, CXCL13, AHI1, TNFRSF4, CXCR6, PTPN13, GNA15, IL6ST, CD7, FAM174B, IL10, PRDM1, LAG3, ICOS, ICA1, CD4, ALOX5AP, TSHZ2, PLIN2, CORO1B, NR3C1, TNFRSF18, PDE7B, BATF, PDCD1, CTLA4, GEM, KLRB1, CREM, SMC4, DUSP4, FURIN, CITED2, ADGRG1, TP53INP1, MAF, STING1, RBPJ, TBC1D4, G0S2, ARID5B, RNF19A, MFHAS1, SERINC5, GADD45G, RDH10, TNFSF8, SNX9, ZBED2, IL21, SRGN, CADM1, NMB, ITM2A, KIAA0319L, CD200, ZEB2, TOX, HAVCR2

Column: 262_2025_4102_MOESM1_ESM.xlsx-Supp_T1-Caushi_CD8-Effector_3
Genes (68): SLAMF7, MATK, RUNX3, CD300A, CCL3, APOBEC3G, KLF3, FCRL6, GNLY, ADRB2, XCL2, MYBL1, LILRB1, SAMD3, SRRT, P2RY8, HLA-DPB1, YBX3, CCL3L1, TYROBP, CCL5, KLRD1, CD8A, TNFSF9, PTGDR, PRF1, ARRDC3, S1PR5, PLAC8, SLA2, PTGER2, AUTS2, LITAF, CTSW, FLNA, IFNG, PIK3R1, FCGR3A, C1orf21, KLRG1, GZMB, S1PR1, KLRC3, CST7, ZEB2, PRSS23, PYHIN1, GABARAPL1, MCOLN2, EOMES, CCL4, NKG7, LYAR, TUBB4A, CD8B, PLEK, IFNGR1, CCL4L2, GZMA, TBX21, ENC1, HOPX, LGALS1, ADGRG1, KLRF1, GZMH, SPON2, AOAH

Column: 262_2025_4102_MOESM1_ESM.xlsx-Supp_T1-Caushi_CD4-Th_3
Genes (32): MT1E, S100A4, MSC, SPARC, MAST4, S100A11, TIMP1, AHNAK, CRIP1, ADAM19, CXCR6, HOXB2, TMIGD2, EMP3, MT1X, S100A6, ANKRD28, DSE, TXN, MT1F, YWHAH, ATP2B1, RUNX2, PLEC, ADGRE5, DPP4, LGALS3, GPR25, RBPJ, CLU, CTSC, IGFBP7

Column: 262_2025_4102_MOESM1_ESM.xlsx-Supp_T1-Caushi_CD8-MHCII
Genes (67): CST3, SPIB, FCER1G, TYROBP, CAPG, APOE, PHACTR1, HLA-DQA1, CYBB, AIF1, FN1, JCHAIN, MS4A7, HLA-DRB1, THBS1, HLA-DPB1, SPI1, RILPL2, LY86, ADAM28, HLA-DPA1, BASP1, G0S2, BLK, HLA-DRA, BANK1, CD83, LYZ, C5AR1, TREM1, C1QA, HLA-DRB5, S100A11, S100A6, CD68, VCAN, TIMP1, RUBCNL, CD70, HLA-DQB1, C1QB, DDAH2, CD79A, RALGPS2, KYNU, IL1B, IRF8, RNF130, POU2F2, CD19, CD74, ARHGAP24, TCF4, FTL, LGALS1, C1QC, SERPINA1, CCL3, MS4A1, TXN, EREG, MEF2C, C1orf162, RNASE1, RASGEF1B, BCL2A1, APOC1

Column: 262_2025_4102_MOESM1_ESM.xlsx-Supp_T1-Caushi_CD8-Proliferating
Genes (69): CENPF, MSC, TYMS, CD74, HLA-DRA, CCNA2, NUSAP1, H2AC13, GZMK, LAG3, PCNA, CDKN2C, GZMH, H2AC16, DUSP4, PKM, H2AC11, NKG7, GZMA, CRIP1, PTTG1, PRRG4, CCL4L2, CCL3, TOP2A, H1-3, CDC20, KIF14, UBE2C, VCAM1, H1-4, H3C2, CENPE, HLA-DPA1, HMGB2, STMN1, H3C7, HLA-DQB1, H1-5, SMC4, H2AC14, MKI67, ASPM, LYST, SRRT, ENC1, CCL3L1, TUBA1B, PKMYT1, HLA-DRB1, HLA-DPB1, IFNG, H2AC17, FABP5, H1-2, TUBB, KIF20B, H2AC12, ATAD5, HLA-DQA1, APOBEC3G, ACTB, CCL5, SH2D1A, CD70, H2AZ1, CCL4, RRM2, ITM2C

Column: 262_2025_4102_MOESM1_ESM.xlsx-Supp_T1-Caushi_CD4CD8_I; 262_2025_4102_MOESM1_ESM.xlsx-Supp_T1-Caushi_CD8_CD4CD8_I
Genes (59): TNFAIP8, RORA, SH3TC1, CRYBG1, LEF1, SOCS1, ARID5B, FAAH2, CD28, CYSLTR1, TRABD2A, LTB, GPR183, ICOS, TNFRSF4, CCR4, FAM107B, SERINC5, GATA3, SESN3, ANKRD12, TNFSF8, ITK, RILPL2, TSHZ2, CD4, GPR171, PLIN2, SAMHD1, SRGN, S1PR1, GNA15, DDIT4, AP3M2, TESPA1, NMB, IL7R, IL6ST, CCR7, TXNIP, PIM2, MAF, SCML1, CXCL13, PTPN13, PASK, MAL, FAS, SESN1, RNF19A, NR3C1, SLC2A3, BATF, SC5D, TIAM1, CD40LG, SELL, ICAM2, CH25H

Column: 262_2025_4102_MOESM1_ESM.xlsx-Supp_T1-Caushi_CD4CD8_II; 262_2025_4102_MOESM1_ESM.xlsx-Supp_T1-Caushi_CD8_CD4CD8_II
Genes (99): PRDM1, RBKS, HMGB2, GNA15, FCMR, ENTPD1, ICA1, MAGEH1, MAST4, SAMSN1, NMB, FOXP3, LAIR2, SOX4, IPCEF1, TSC22D3, FAAH2, ICOS, SNX9, TNFRSF4, FOXP1, BATF, CTSC, TBC1D4, SESN3, IL6ST, GLRX, SH2D1A, PMCH, TNFAIP8, PPP1R2, TIAM1, SOCS1, IL18R1, CCR4, LTB, AHR, LEF1, IL1R2, RAB9A, CD28, SAMHD1, CARD16, ADTRP, TNFRSF9, CTLA4, RGS1, RORA, SELL, CCR6, SESN1, RNF19A, FAM174B, ARID5B, IKZF2, CREM, TXNIP, FAS, LGMN, CPM, CCR8, GPR183, ZC3H12D, CH25H, ICAM2, GBP5, TP53INP1, TIGIT, PIM2, BCL2L11, JMY, IL2RA, DUSP4, CD2, TNFRSF18, TSPAN13, TRAF1, GEM, MAF, P2RY10, PLIN2, RHOH, CD27, TSPYL2, TTN, NAB1, SLAMF1, PBX4, MAL, RELB, IRF4, RTKN2, VSIR, ZNF831, NABP1, LAYN, ITK, CD4, CTNNAL1

Column: 262_2025_4102_MOESM1_ESM.xlsx-Supp_T1-Caushi_CD8_Effector_I
Genes (35): LYST, GZMK, HNRNPLL, CYTH3, MARCKSL1, SH2D1A, YPEL5, ATP1B3, TRMO, ZNF331, TSPYL2, ENC1, CD5, CST7, CXCR3, TC2N, YBX3, GPR183, KLF3, RGCC, LDHA, RILPL2, COTL1, SDCBP, EOMES, DKK3, NR4A3, ITGA5, TRAT1, CXCR5, RASA3, IGFBP4, LITAF, CRTAM, CLDND1

Column: 262_2025_4102_MOESM1_ESM.xlsx-Supp_T1-Caushi_CD8_Effector_II
Genes (39): GZMK, GZMA, COTL1, CD8B, ADGRG1, HLA-DQB1, HAVCR2, GZMH, CD200R1, HLA-DPB1, HLA-DRB1, CRTAM, LAG3, ITM2A, HLA-DRB5, CD27, LYST, NAB1, DUSP4, FABP5, PDCD1, TRAT1, HLA-DPA1, HMGB2, LMNB1, CCL5, CD74, HNRNPLL, ENC1, TNFRSF9, SLA2, VCAM1, NKG7, CST7, APOBEC3G, PRF1, HLA-DRA, HLA-DQA1, CXCL13

Column: 262_2025_4102_MOESM1_ESM.xlsx-Supp_T1-Caushi_CD8_Effector_III
Genes (42): RASA3, ADRB2, KLRD1, NKG7, TBX21, TYROBP, GZMB, LYAR, ENC1, P2RY8, PRSS23, C1orf21, FCRL6, CD300A, PRF1, PLEK, S1PR5, SPON2, SAMD3, PLEKHF1, SORL1, FLNA, KLRC3, KLRG1, KLF3, S1PR1, UPP1, FCGR3A, CST7, GZMH, S100A4, COL6A2, SYNE1, GNLY, LAIR2, LITAF, ADGRG1, ITGA5, AUTS2, IFNGR1, PLAC8, KLRF1

Column: 262_2025_4102_MOESM1_ESM.xlsx-Supp_T1-Caushi_CD8_TRM_I
Genes (24): AUTS2, BIK, GPR183, ARL4A, NBL1, CXCR3, ANKRD28, LGALS3, KLRC1, IVNS1ABP, SMIM3, LDLRAD4, IGFBP3, TSC22D3, PRNP, IL7R, PTGER4, S100A11, GFPT2, GLIPR1, CRIP1, RGCC, AHNAK, PGK1

Column: 262_2025_4102_MOESM1_ESM.xlsx-Supp_T1-Caushi_CD8_TRM_II
Genes (54): RGS1, TNFRSF9, ADGRG1, KRT86, CXCR6, ALOX5AP, TSPAN13, MAST4, GALNT2, PDCD1, HAVCR2, SAMSN1, CARS1, NAB1, CD7, ITGAE, TNS3, ANKRD28, HLA-DQA1, CLECL1, NBL1, DUSP4, NR3C1, CTLA4, ZEB2, JAML, CXCL13, CHN1, KLRD1, SYTL2, ACP5, ENTPD1, LAYN, SLC1A4, LDLRAD4, HLA-DQB1, RBPJ, GZMH, GZMB, HLA-DRA, MYO1E, ITGB1, SNX9, RUNX2, BCL2L11, GPR25, AKAP5, HLA-DRB5, HLA-DRB1, SLA2, SLC7A5, POLR1E, SPRY1, VCAM1

Column: 262_2025_4102_MOESM1_ESM.xlsx-Supp_T1-Caushi_CD8_TRM_III
Genes (31): GZMH, S100A6, S100A11, ITGAE, EMP3, MT1X, CD8B, MT1E, AKAP5, GZMB, SLA2, APOBEC3G, DUSP4, YWHAH, GZMA, ITM2C, HLA-DRB1, ITGB1, MT1F, ADGRG1, LAG3, RBPJ, CRIP1, LGALS1, CXCR6, CD7, ADGRE5, CXCL13, PDCD1, TXN, MT1G

Column: 262_2025_4102_MOESM1_ESM.xlsx-Supp_T1-Caushi_CD8_TRM_IV
Genes (26): CCL4, RESF1, GZMK, IFNG, PYHIN1, CD74, TAGAP, CCL5, JAML, TXNIP, SLFN5, CD27, S100A4, CCL4L2, TNFSF9, GADD45G, NCOR2, ARRDC3, CD52, GBP5, SAMD3, NABP1, TSC22D1, GZMA, GIMAP7, RCSD1

Column: 262_2025_4102_MOESM1_ESM.xlsx-Supp_T1-Caushi_CD8_TRM_V
Genes (100): RGS1, THEMIS, NKRF, CD70, DDAH2, PRDM1, IPCEF1, DUSP4, SRSF7, HMOX1, CD200R1, CDC42EP3, HLA-DQA1, CENPF, TP53INP1, MS4A6A, CD200, SLF1, VCAM1, HLA-DQB1, MBNL2, CCL4, CITED2, NKG7, TNFSF4, NMB, PYHIN1, TNFSF14, KCNK5, LRRN3, CARD16, RASGEF1B, SDCBP, TSC22D1, GBP3, ACTRT3, LYST, PLIN2, FABP5, HLA-DPB1, FTL, XCL1, TXNIP, BCL2A1, CGAS, HMGB2, TAGAP, FASLG, NAF1, CDKN2C, HLA-DPA1, RASL11A, TNFSF9, CD74, TNFAIP8, HLA-DRA, CTSC, TIFA, GZMH, CCL3, TNFRSF9, DYNLL1, GBP5, FAM3C, CRTAM, PRRG4, IL2, PTTG1, HLA-DRB1, VSIR, IL10, SLAMF7, LGALS1, GEM, CCL3L1, IFNG, GZMA, HAVCR2, SMC4, CCL4L2, CD27, BPGM, PPP1R2, PECAM1, EDARADD, H3-3B, TOX, CXCL13, EOMES, ULBP2, GLA, CTNNAL1, NFKBIE, CLEC2B, XCL2, FOXN2, ICOS, ARRDC3, HLA-DRB5, CCL5

Column: 262_2025_4102_MOESM1_ESM.xlsx-Supp_T1-Caushi_CD8_TRM_VI
Genes (42): DDIT4, NCR3, KRT86, PIK3R1, IKZF2, KIR2DL4, LITAF, GLUL, ZEB2, PIK3AP1, ANKRD28, KLRD1, ATP8B4, PABPC1, KIR3DL2, HOPX, GNLY, GZMB, ZNF683, TGFB1, KIR3DL1, SLA2, SLC7A5, PDE4A, XCL2, KLRC2, FAM177A1, SPRY2, LDLRAD4, TYROBP, IFITM2, KLRC1, KLRC3, TBX21, GPR25, KIR2DL3, CD7, PRF1, XCL1, PGK1, VPS37B, CRIP1

Column: 262_2025_4102_MOESM1_ESM.xlsx-Supp_T1-Caushi_CD8_Stem-like_memory
Genes (71): SDCBP, ELL2, NFKB1, JMJD1C, BEX2, TNFSF8, SCML1, PCSK1N, LITAF, MAL, PRNP, TESPA1, ITGA6, NSG1, KLF3, PGAP1, FAM177A1, CMSS1, PASK, RASA3, BACH2, ARMH1, LMO7, SATB1, SLC2A3, ATM, ZBTB10, YES1, PABPC1, GPR183, APBA2, LEF1, ICAM2, SORL1, ACTN1, ALG13, LTB, ABLIM1, EMP3, AP3M2, FAM107B, IL7R, TRABD2A, RIPOR2, SESN3, TCF7, SERINC5, TLE4, CD28, CXCR3, FXYD7, TNFAIP8, FAAH2, FCMR, S1PR1, ANKRD12, CCR7, PLAC8, TXK, SELL, NOSIP, GPCPD1, SC5D, FOXP1, P2RY8, PTGER2, SAMHD1, YBX3, TAF4B, RGCC, NELL2

Column: 262_2025_4102_MOESM1_ESM.xlsx-Supp_T1-Caushi_CD8_MAIT
Genes (61): EMP3, RORC, PBX4, SNX9, DSE, BLK, GFPT2, ZBTB16, CD40LG, NCF1, SORL1, RELB, FEZ1, IL27RA, AQP3, TMIGD2, AHNAK, GTF3C1, IL4I1, CA2, ABCA1, MYBL1, SYTL2, SESN1, IL7R, LST1, PABPC1, GCHFR, HPGD, KLRB1, NINJ1, S100A4, TGFB1, PRNP, LGALS3, IL18RAP, PIM2, PNP, GYG1, NCR3, GPR65, TC2N, TLE1, LTB, GNA15, CD69, ODF2L, FAM177A1, NFKB1, S100A11, SLC7A5, ERN1, MAF, MPZL3, IL18R1, SLC4A10, CCR6, SATB1, RORA, LDHA, IFNGR1

Column: 262_2025_4102_MOESM1_ESM.xlsx-Supp_T1-Caushi_CD8_Proliferating
Genes (82): HLA-DRB1, HLA-DPB1, H2AC14, H2AZ1, MXD3, SMC4, GZMB, CTNNAL1, PCLAF, H1-3, H3C10, TUBA1B, PCNA, POLR1E, TOP2A, H1-4, GALM, PDCD1, ZNF367, CD8B, H1-2, ACTB, HLA-DQA1, TYMS, HLA-DRB5, SACK1D, KIF20B, VCAM1, RBPJ, CCL3, KNL1, LGALS1, CD74, TROAP, FABP5, H2AC16, H2BC14, HLA-DRA, YWHAH, H1-5, PTTG1, ITGA1, C4orf46, UBE2C, AHI1, ITM2A, ITGAE, H1-10, BRCA2, CDCA2, CCNA2, H3C7, SAP18, MIS18BP1, H2AC13, LMNB1, HLA-DQB1, H2BC9, GZMA, CENPF, BIRC5, MKI67, CXCL13, TUBB, DUSP4, ASPM, CENPE, SOX4, STMN1, HLA-DPA1, SLF1, KIF14, CDKN2A, SLC1A4, HMGB2, H3C2, FAM3C, NUSAP1, NAB1, RRM2, RGS1, H4C8

Column: 262_2025_4102_MOESM1_ESM.xlsx-Supp_T1-Shi_TCS
Genes (5): ZNF331, BTG1, IER3, JUND, PSAP

Column: 262_2025_4102_MOESM1_ESM.xlsx-Supp_T1-Yan_TCS
Genes (8): GBP5, PRF1, GZMH, NKG7, GZMA, PSMB10, LAG3, IRF1

Column: 262_2025_4102_MOESM1_ESM.xlsx-Supp_T1-Yang_PD1Hi_Checkpoint
Genes (31): FUT8, CCNF, ACP5, MYO7A, ENTPD1, ASPM, VCAM1, SIRPG, CENPE, GEM, RAD51, CHST12, CD8B, PDCD1, CD8A, SMC2, CLSPN, TIGIT, MT1F, BARD1, HAVCR2, CXCL13, TTN, CKAP2L, TNFRSF9, CD82, GINS2, CTLA4, TOX, NAB1, IGFLR1

Column: 262_2025_4102_MOESM1_ESM.xlsx-Supp_T1-Wang_Cytokine_Exp
Genes (6): IL18, TNFRSF12A, CXCL1, IL1A, CCL5, CXCL3

Column: 262_2025_4102_MOESM1_ESM.xlsx-Supp_T1-Zhang_CD8_TCS; 262_2025_4102_MOESM1_ESM.xlsx-Supp_T5-Zhang_CD8_TCS
Genes (20): PPP1R13B, MAL, BEX5, ZNF540, CD69, GPRASP1, IL7R, DVL3, AMIGO1, AQP3, MGP, TCEA3, HEMGN, ATP8B2, LRRN3, NR3C2, SMAGP, EPHX2, STRN4, AGMAT

Column: 262_2025_4102_MOESM1_ESM.xlsx-Supp_T1-Yan_CD8_IFN_Gamma
Genes (9): GZMH, IRF1, CCL5, GZMA, NKG7, PSMB10, LAG3, PRF1, GBP5

Column: 262_2025_4102_MOESM1_ESM.xlsx-Supp_T1-Wang_OS_Benefit
Genes (13): HES1, VWF, DUSP2, NEFL, CPA3, BATF, EGFL6, PPFIBP2, SULT1C2, BLNK, THBS4, PDGFD, LRP8

Column: 262_2025_4102_MOESM1_ESM.xlsx-Supp_T1-Wu_OS_Pancreatic_CA
Genes (9): ITGB6, COL17A1, SLC25A45, MCOLN3, ANKRD22, KLK10, CEP55, BMAL2, MET

Column: 262_2025_4102_MOESM1_ESM.xlsx-Supp_T1-Ahuluwalia_Prognostic_Cell_Death
Genes (21): FAS, ULK2, CASP9, YBX3, BIRC3, CYCS, RBCK1, ATG12, TICAM1, PIK3CG, FADD, BCL2L1, PRKAA2, DNM1L, MLKL, TNFRSF10D, GSDME, IPMK, GABARAPL1, ATG5, IL1A

Column: 262_2025_4102_MOESM1_ESM.xlsx-Supp_T1-Ghatalia_T_Cell_Inflation_RCC
Genes (9): CD274, CTLA4, ICOS, PRF1, TIGIT, GZMA, CD8A, GZMB, IDO1

Column: 262_2025_4102_MOESM1_ESM.xlsx-Supp_T1-Li_Immune_Inf
Genes (9): IL6, F2, MMP9, APOE, CASR, CXCL8, KNG1, CTLA4, EGF

Column: 262_2025_4102_MOESM1_ESM.xlsx-Supp_T1-Bao_MSI_vs_MSS
Genes (7): TNFSF14, ENTPD1, SIGLEC15, HAVCR2, TNFRSF4, TNFSF4, PDCD1LG2

Column: 262_2025_4102_MOESM1_ESM.xlsx-Supp_T1-Liu_Hypoxia
Genes (16): SLC2A3, SDC4, GALK1, HEXA, SLC2A1, ANKZF1, GAPDH, CCN5, AKAP12, STC1, HS3ST1, SRPX, VEGFA, CCNG2, CASP6, HDLBP

Column: 262_2025_4102_MOESM1_ESM.xlsx-Supp_T1-Liu_Treg
Genes (8): GOLGA7, ZSWIM1, CORO1B, PCSK4, CDC16, NPRL3, ST6GALNAC4, ITPK1

Column: 262_2025_4102_MOESM1_ESM.xlsx-Supp_T1-An_CervicalCA
Genes (7): PLOD2, DSG2, CXCL8, KLF4, SPP1, HLTF, MCM5

Column: 262_2025_4102_MOESM1_ESM.xlsx-Supp_T1-Zhang_CD8_Infiltration
Genes (8): ULBP2, DEFB1, LGR5, AICDA, TYK2, STC2, SCARB1, CCR7

Column: 262_2025_4102_MOESM1_ESM.xlsx-Supp_T1-Zou_Immune_Rxn_HCC
Genes (9): LIMS1, CSF3R, IL18RAP, FLT3, MAPT, PTGER4, HSPA4, TNFRSF4, NFYC

Column: 262_2025_4102_MOESM1_ESM.xlsx-Supp_T1-Zheng_TREG
Genes (386): MOB3A, LEPROT, TTN, TSPAN13, PSMA6, IL2RB, BIRC3, TMEM50A, KCNN4, FANK1, MKNK1, STING1, CTNNA1, SH2D2A, SERPINE2, TPM4, SLC5A3, SFT2D1, LAPTM4B, CMTM6, PGK1, KDM5B, ACOT9, RALGDS, PMF1, TMEM154, BST2, WDFY1, PELI1, ICOS, EPSTI1, SLA, VCP, PRDX1, PTPRJ, LDHA, PRDX3, ICA1, BTG3, TNFRSF4, CTSD, SLC25A38, TBC1D8, PMF1-BGLAP, IKZF2, GADD45G, ISG15, GPX1, TFRC, NCF4, MAP2K3, DOK2, BUB3, MAGEH1, MZB1, MCM5, RNF19A, ARHGAP9, PAIP2, CREB3L2, NIBAN1, NPTN, GK, PARK7, EPHX2, AKIRIN2, PSAP, VMP1, STARD7, PRDM1, TMCO1, GBP2, CTNNB1, CD70, TMT1A, CDKN1A, FAS, SDF4, CEACAM1, SUMO1, PAM, P2RY10, UXS1, RGS1, COX5A, NUDT5, TBC1D4, LYST, MAN1A2, TNFRSF1B, TNFAIP3, ARPC1B, SAMSN1, PRKAR1A, COL9A2, IL1R2, SH3BGRL, SUOX, SLC3A2, CDKN2A, MAPKAPK3, ATP1B1, HLA-DQB1, CCR5, C7orf25, PPM1G, ASB2, MYO5C, PHACTR2, TNIP3, GPI, VCF1, SQSTM1, KIF20B, GRN, GABARAPL1, ARL6IP1, LGALS1, PTPN7, LASP1, PIM2, GABPB1, IL18R1, RAB11FIP1, SEC11C, PPP1CB, SRA1, CKAP2, HSPB1, IGFLR1, GCNT1, CADM1, HDAC7, ZBTB38, TANK, CTSA, NEDD9, APLP2, ARHGEF12, SPATS2L, CASP1, SDC4, HACD1, RBPJ, GTF3C6, LTA, APOBEC3G, NPC2, GOT2, F5, TYMP, HLA-DPA1, PSMB3, SCO2, PDIA6, PHTF2, SKAP2, PLTP, TNFRSF13B, SERPINB9, IL7, AFTPH, HLA-DMA, ZBED2, IVNS1ABP, CD83, IL10RB, GADD45A, CORO1B, SRGN, SLC16A1, SIRPG, ACSL4, MGAT1, CCNG2, CCDC22, SMC4, FAM53B, GOLGA8A, CD59, LAP3, IL1R1, LAPTM4A, RAB8B, TRAF1, AKIP1, RFX5, GAPDH, CTTNBP2NL, IQGAP1, WHRN, CXCR3, CCDC50, CALM3, PMAIP1, VDR, PTPN22, SEC61A2, ARPP19, ENO1, THADA, BCL2L1, SYT11, NAMPT, LRRC61, TOX, VAV3, KAT2B, CCND2, LPXN, CD79B, ADAM10, CCR1, NDFIP2, CXCR6, MCL1, APOBEC3C, HLA-DQA1, ZFP36L1, SYNGR2, ACP5, TIGIT, SNX9, PIM3, GSTO1, HERPUD1, SPPL2A, FERMT3, PTP4A1, COMMD3, BATF, GALM, SMS, CDIP1, OS9, PAK2, CD27, CD80, ACTA2, MYO5A, CD7, CLNK, TRAF3, ZBTB32, PFKFB3, CCR8, FYCO1, CLIC1, MAF, SLAMF1, PDCD1, NOP10, PTTG1, SPDYA, GBP5, UBASH3B, TNIP1, PSMB6, CD2, IKZF4, CST7, GOLGA8B, CD82, IRF5, ADORA2A, LGALS3, BEX3, TMX1, TNFRSF18, FOS, OTUD5, CD74, HLA-DPB1, FOXP3, ADAT2, GATA3, CSF2RB, PRF1, ACTN4, CLEC7A, TPI1, HFE, CD58, DUSP2, LMBRD1, SLC35F2, TOX2, IFI6, SGSH, TULP4, OAS1, TM9SF2, CTLA4, CCDC141, ATP6V1C2, HTATIP2, CD63, TRPS1, PHLDA1, LAIR2, CARD16, UCP2, DPYSL2, IL21R, EBI3, CCL20, UGP2, HSPA1A, HLA-DRB1, LAYN, FANCL, ENTPD1, FCRL3, DNPH1, SQOR, PHPT1, CREM, TPP1, CSF1, DUSP4, EDARADD, ZC2HC1A, DDIT4, PRNP, MICAL2, CTSC, DDX24, TSPYL2, TNFRSF9, SPOCK2, HLA-DRB5, MRNIP, ARID5B, IL4R, HAPLN3, RPS27L, PCK2, MRPS6, IL2RA, RHOC, IL12RB1, SLC41A1, CD28, BABAM2, DUSP16, STAMBPL1, NCOA3, C21orf91, ASXL2, SAT1, RAB10, FKBP1A, WSB1, PDE4A, STAT3, HNRNPLL, RHBDD2, NFAT5, PTP4A3, TLK1, INPP5F, PRDX5, ABI2, GBP4, FBLN7, NRBP1, FAM110A, GLRX, ERI1, RTKN2, MAST4, PSMA2, FOSL2, C3AR1, PKM, ANKRD10, LAT2, SURF4, LRPAP1, IL12RB2, ETV7, TET2, STAM, DYNLL1, RAP1A, HAVCR2
